Paper: PMC8857049 (part 3 of 4)
Source: Rummagene, which extracts columns of genes from supplementary tables. Genes are given as human symbols even where the study used another organism, and not in the table's order.

Column: NIHMS1775332-supplement-Supplementary_Table_2.xlsx-C-APEX_tau_AP-MS_tauWT-Gene
Caption: >600 distinct biotinylated tyrosine residues on Tau- and tubulin-associated proteins (Figures 3A and 3B; **Table S2**)
Genes (1690): A1BG A2M AARS1 AASDHPPT ABAT ABI1 ABI2 ABLIM1 ABLIM2 ACAA2 ACACA ACADVL ACAP2 ACAT1 ACAT2 ACLY ACO2 ACOT7 ACOT9 ACP1 ACSBG1 ACSL3 ACSL4 ACSL6 ACTA2 ACTB ACTBL2 ACTC1 ACTG1 ACTL6B ACTN1 ACTN4 ACTR1A ACTR1B ACTR2 ACTR3 ADD1 ADD2 ADD3 ADH5 ADRM1 AFAP1 AFDN AFG3L2 AFP AGAP1 AGAP3 AGK AGL AGO1 AGPS AHCY AHCYL1 AHNAK AHSA1 AHSG AIFM1 AK1 AKR1B1 AKR1C1 AKR7A2 AKT2 ALB ALCAM ALDH1A1 ALDH1B1 ALDH1L1 ALDH2 ALDH4A1 ALDH5A1 ALDH6A1 ALDH7A1 ALDH9A1 ALDOA ALDOC ALYREF AMPD2 AMPH ANK2 ANK3 ANKFY1 ANO6 ANP32A ANXA1 ANXA2 ANXA5 ANXA6 AP1B1 AP1G1 AP1M1 AP2A1 AP2A2 AP2B1 AP2M1 AP2S1 AP3B2 AP3D1 AP3M1 AP3S1 APBA1 APEX1 API5 APP ARCN1 ARF1 ARF3 ARF4 ARF5 ARHGAP12 ARHGAP21 ARHGAP23 ARHGAP35 ARHGDIA ARL1 ARL3 ARL6IP1 ARL6IP5 ARL8A ARPC1A ARPC2 ARPC3 ARPC4 ARPC5 ARPP19 ASAH1 ATAD1 ATAT1 ATIC ATL1 ATM ATOX1 ATP1A1 ATP1A2 ATP1A3 ATP1B1 ATP1B2 ATP1B3 ATP2A2 ATP2B1 ATP5F1A ATP5F1B ATP5F1C ATP5F1D ATP5IF1 ATP5ME ATP5MF ATP5MG ATP5MK ATP5PB ATP5PD ATP5PF ATP5PO ATP6V0A1 ATP6V0C ATP6V0D1 ATP6V0D2 ATP6V1A ATP6V1B2 ATP6V1C1 ATP6V1D ATP6V1E1 ATP6V1G1 ATP6V1G2 ATP6V1H ATP8A1 ATP8B3 ATXN10 BAG3 BANF1 BASP1 BCAP31 BCLAF1 BCS1L BIN1 BLMH BNC1 BOLA2 BRK1 BRSK1 BTF3 BUB3 BUD31 BZW1 C19orf53 C1QBP C3 C4B CACNA2D1 CACYBP CADM1 CADM2 CADM3 CADM4 CADPS CALB1 CALD1 CALM3 CALR CALU CAMK2B CAMK2D CAMKV CAMSAP3 CAND1 CANX CAP1 CAP2 CAPN1 CAPN2 CAPNS1 CAPRIN1 CAPZA1 CAPZA2 CAPZB CARHSP1 CARM1 CARS1 CASK CASKIN1 CBLN1 CBX3 CBX5 CCDC124 CCDC50 CCDC6 CCT2 CCT3 CCT4 CCT5 CCT6A CCT6B CCT7 CCT8 CD200 CD81 CD99L2 CDC37 CDC42 CDH2 CDIPT CDK5 CDS2 CDV3 CEND1 CEP15 CEP170 CEP41 CFL1 CFL2 CGGBP1 CGN CHCHD1 CHCHD7 CHMP1A CHMP4B CHMP5 CHMP6 CHORDC1 CHP1 CHTOP CIRBP CISD1 CKAP4 CKAP5 CKB CKMT1A CLASP1 CLASP2 CLIP2 CLNS1A CLPTM1 CLTC CMAS CMC1 CNBP CNDP2 CNN3 CNP CNR1 CNRIP1 CNTFR CNTN1 CNTNAP2 COL18A1 COPA COPB1 COPB2 COPG1 COPS2 COPS3 COPS4 COPS5 COPS6 COPS7A COPS7B COPS8 COPZ1 CORO1A CORO1B CORO1C CORO2B COX4I1 COX5A COX5B COX6A1 COX6B1 COX6C COX7A2 COX7C COXFA4 CP CPNE3 CPSF6 CPSF7 CRACD CRIP1 CRIP2 CRIPT CRKL CRMP1 CRYM CS CSDE1 CSE1L CSNK1A1 CSNK1D CSNK2A1 CSNK2A3 CSNK2B CSRP1 CSTB CTBP2 CTNNA1 CTNNA2 CTNNB1 CTNND1 CTNND2 CTSD CTTN CUL1 CUL2 CXADR CXCL12 CYB5A CYB5B CYB5R3 CYC1 CYCS CYFIP2 CYRIB DAD1 DAG1 DBN1 DBNL DCD DCLK1 DCP2 DCTN2 DCTN6 DCX DDAH1 DDAH2 DDB1 DDOST DDX1 DDX17 DDX19A DDX39B DDX3X DDX42 DDX5 DDX6 DEFB126 DEK DENR DHCR7 DHRS7 DHX15 DHX36 DHX38 DHX9 DIABLO DIP2B DLG1 DMD DMTN DNAJA1 DNAJA2 DNAJA4 DNAJB11 DNAJB2 DNAJC5 DNAJC6 DNAJC8 DNM1 DNM1L DNM2 DNM3 DNPEP DPF3 DPP3 DPP7 DPYSL2 DPYSL3 DPYSL4 DPYSL5 DRG1 DSP DSTN DYNC1H1 DYNC1I2 DYNLL1 DYNLL2 DYNLRB1 ECH1 ECHS1 EDF1 EDIL3 EEF1A1 EEF1A2 EEF1B2 EEF1D EEF1E1 EEF1G EEF2 EFHD2 EHD1 EHD2 EIF1 EIF1AX EIF2B4 EIF2B5 EIF2S1 EIF2S2 EIF2S3 EIF3A EIF3B EIF3C EIF3D EIF3E EIF3F EIF3G EIF3H EIF3I EIF3J EIF3K EIF3L EIF3M EIF4A1 EIF4A2 EIF4B EIF4E EIF4G1 EIF4G2 EIF4H EIF5 EIF5A EIF5B ELAVL1 ELAVL2 ELAVL3 ELAVL4 ELMOD2 ELOB ELOC EMC1 EMC2 EMC8 EMD EML4 ENAH ENO1 ENO2 ENO3 ENY2 EPB41 EPB41L1 EPB41L2 EPB41L3 EPHB2 ERC1 ERGIC1 ERH ERP29 ERP44 ETFA EVI5L EWSR1 EXOC4 EZR FABP5 FABP7 FAF2 FAM184B FAM32A FARP1 FARSA FARSB FASN FAU FBL FBLL1 FBXO2 FBXO21 FDPS FH FHL1 FIBP FKBP1A FKBP2 FKBP3 FKBP4 FLII FLNA FLNB FLNC FLOT1 FN3K FNBP1L FRG1 FRYL FSCN1 FSD1 FSD1L FSIP2 FUBP1 FUS FXR1 FXYD6 FXYD7 G3BP1 G3BP2 G6PD GABARAPL2 GANAB GAP43 GAPDH GART GC GDA GDAP1 GDAP1L1 GDI1 GDI2 GDPD1 GET3 GFAP GIT1 GJA1 GLG1 GLIPR2 GLO1 GLRX3 GLUD1 GLUL GLYR1 GNA11 GNA13 GNA14 GNAI1 GNAI2 GNAI3 GNAO1 GNAQ GNAS GNAZ GNB1 GNB2 GNG2 GNG3 GNG5 GNPDA2 GOSR2 GOT1 GOT2 GPC2 GPD2 GPHN GPI GPM6A GPM6B GPRIN1 GPS1 GPSM1 GPX4 GRB2 GRIP1 GSK3A GSK3B GSN GSPT1 GSPT2 GSTA3 GSTA5 GSTM1 GSTM5 GSTP1 GTF2B GTF2F2 GTF2I H1-0 H1-2 H2AC14 H2AC20 H2AZ2 H2BC14 H2BC21 H2BC26 H3-3A H4C1 HABP4 HACD3 HADHA HADHB HAGH HBA1 HBB HDGF HDGFL3 HDHD2 HDLBP HDX HEPACAM HGS HIBADH HINT1 HIP1 HK1 HMGA1 HMGA2 HMGB1 HMGB3 HMGCS1 HMGN1 HMGN2 HMGN4 HNRNPA0 HNRNPA1 HNRNPA2B1 HNRNPA3 HNRNPC HNRNPD HNRNPDL HNRNPF HNRNPH1 HNRNPH2 HNRNPH3 HNRNPK HNRNPL HNRNPM HNRNPR HNRNPU HNRNPUL1 HNRNPUL2 HOMER1 HP1BP3 HPCAL1 HPRT1 HRAS HRNR HSD17B10 HSD17B12 HSD17B4 HSDL1 HSP90AA1 HSP90AB1 HSP90B1 HSPA12A HSPA12B HSPA1B HSPA4 HSPA4L HSPA5 HSPA6 HSPA8 HSPA9 HSPB1 HSPD1 HSPE1 HSPH1 HTATSF1 HTRA1 HYOU1 IDH1 IDH2 IDH3A IDH3B IER5L IGF2BP1 IGHMBP2 ILF2 ILF3 IMMT IMPDH2 INA IPO5 IPO7 IPO9 IRGQ ISLR2 ISYNA1 ITGB1 ITIH2 IVNS1ABP JAK1 JAKMIP1 JAM3 JPT1 KATNA1 KATNAL2 KCTD12 KDELR1 KDM6A KHDRBS1 KHSRP KIAA0513 KIF1A KIF21A KIF21B KIF2A KIF3A KIF3B KIF5B KIF5C KIT KLC1 KLC2 KLC4 KNG1 KPLCE KPNA3 KPNB1 KPRP KRAS KRT1 KRT10 KRT14 KRT17 KRT2 KRT5 KRT6A KRT9 L1CAM LAMA1 LAMTOR5 LANCL1 LANCL2 LAP3 LASP1 LDHA LDHB LETM1 LGALS1 LIN7A LIN7C LINGO1 LLGL1 LMNA LMNB2 LONP1 LPCAT1 LRCH3 LRPAP1 LRPPRC LRRC47 LRRC59 LRRFIP1 LRRFIP2 LSAMP LSM12 LSM14A LSM14B LSM3 LTBP1 LTF LUC7L2 LUC7L3 LY6H MACROD2 MACROH2A1 MACROH2A2 MAGEA4 MAGED2 MANF MAOA MAOB MAP1A MAP1B MAP1LC3A MAP1LC3B MAP2 MAP2K2 MAP3K7 MAP4 MAP4K4 MAP6 MAP7 MAP7D1 MAPK1 MAPRE1 MAPRE2 MAPRE3 MAPT MARCKS MARCKSL1 MARK1 MARK2 MARK3 MAT2A MATR3 MBLAC2 MBP MCCC2 MCRIP1 MCTP1 MCTS1 MDH1 MDH2 ME1 ME2 MESD MEST MFAP1 MGST1 MGST3 MIF MLEC MOB2 MORF4L2 MPC2 MPP2 MPRIP MPZL1 MRPL14 MRPL16 MRPL33 MRPL34 MRPL40 MRPL46 MRPL48 MRPL55 MRPL9 MRPS6 MSI2 MSN MT-ATP6 MT-CO1 MT-CO2 MT1E MT1F MTCH2 MTCL3 MTIF3 MTMR1 MTMR14 MTPN MXRA7 MYEF2 MYH10 MYH14 MYH2 MYH9 MYL1 MYL12A MYL6 MYO18A MYO1B MYO1C MYO1D MYO5A MYO5C MYO6 NAA15 NACA NAP1L1 NAP1L4 NAPA NAPB NAPG NARS1 NCAM1 NCAM2 NCDN NCKAP1 NCOA5 NCS1 NDFIP1 NDRG2 NDUFA10 NDUFA13 NDUFA5 NDUFA8 NDUFA9 NDUFAB1 NDUFB10 NDUFB3 NDUFB8 NDUFB9 NDUFS1 NDUFS3 NDUFS4 NDUFS5 NEBL NECAP1 NECTIN1 NEDD4L NEDD8 NEFL NEFM NEO1 NEURL4 NF2 NFASC NID1 NIPSNAP1 NIPSNAP2 NIPSNAP3A NLGN4Y NLN NME1 NME2 NNT NONO NOVA1 NPEPPS NPM1 NPTN NQO1 NRBP1 NRCAM NRXN1 NRXN2 NSF NSFL1C NT5C2 NTM NUCB1 NUCKS1 NUCLEOLIN NUDC NUDT21 NUDT3 NUFIP2 NUMB NUTF2 OAT OCIAD1 OCIAD2 ODR4 OGA OLA1 OPA1 OPLAH OPTN OSTC OTUB1 OTUD6B OXCT1 OXSR1 P4HB PA2G4 PABPC1 PABPC4 PACS1 PACSIN2 PAFAH1B1 PAFAH1B2 PAFAH1B3 PAICS PAK2 PALM PALM2AKAP2 PANK4 PARK7 PARP1 PCBP1 PCBP2 PCDH1 PCDH10 PCDH7 PCDH9 PCDHGB5 PCMT1 PCP4 PCYOX1 PDAP1 PDCD5 PDCD6 PDGFA PDHA1 PDHB PDIA3 PDIA6 PDLIM4 PEA15 PEBP1 PELO PEPD PFDN1 PFDN2 PFDN5 PFDN6 PFKFB2 PFKFB3 PFKL PFKM PFKP PFN1 PFN2 PGAM1 PGD PGK1 PGM1 PGM2L1 PGM3 PGPEP1 PGRMC1 PHB1 PHB2 PHGDH PHPT1 PHYHIPL PIAS4 PIN1 PIN4 PIP4K2A PIP4K2B PIP4P2 PIP5K1A PIP5K1C PITHD1 PITPNA PITPNM1 PKM PLCB1 PLCD1 PLD3 PLEC PLEKHA7 PLP1 PLPP3 PLPPR3 PLXNA1 PLXNA4 PLXNC1 PMM2 PNP POLDIP3 POR PPA1 PPFIA2 PPFIA3 PPIA PPIB PPIP5K2 PPM1A PPM1B PPM1E PPP1CA PPP1CB PPP1CC PPP1R12A PPP1R2B PPP1R3D PPP1R9B PPP2CA PPP2R1A PPP2R2A PPP2R5D PPP2R5E PPP3CA PPP3CB PPP3R1 PPP5C PRAF2 PRDX1 PRDX2 PRDX3 PRDX4 PRDX5 PRDX6 PREP PRKACA PRKACB PRKAR1A PRKAR2A PRKAR2B PRKCB PRKCSH PRKRA PRMT1 PRMT5 PRNP PRPF19 PRPF31 PRPH PRPS1 PRRT2 PRSS3 PRXL2A PSAT1 PSIP1 PSMA1 PSMA2 PSMA3 PSMA4 PSMA5 PSMA6 PSMA7 PSMB1 PSMB2 PSMB3 PSMB4 PSMB5 PSMB6 PSMB7 PSMC1 PSMC2 PSMC3 PSMC4 PSMC5 PSMC6 PSMD1 PSMD10 PSMD11 PSMD12 PSMD13 PSMD14 PSMD2 PSMD3 PSMD4 PSMD6 PSMD7 PSMD8 PSME1 PSME2 PSMG1 PSPC1 PTBP1 PTBP2 PTGES3 PTMA PTMS PTN PTP4A1 PTPN1 PTPN11 PTPN5 PTPRS PTS PUF60 PURA PURB PYCR1 PYGB PYGM PYM1 QDPR QKI RAB10 RAB11A RAB11B RAB13 RAB14 RAB18 RAB1A RAB1B RAB21 RAB22A RAB23 RAB2A RAB35 RAB3A RAB3C RAB3D RAB4A RAB5A RAB5B RAB5C RAB6A RAB6B RAB7A RAB8B RABGAP1 RAC1 RAC3 RACK1 RAD23A RAD23B RALA RAN RANBP1 RANGAP1 RAP1A RAP1B RAP1GDS1 RAPH1 RARS1 RBBP4 RBIS RBM10 RBM14 RBM3 RBM39 RBM5 RBM6 RBMX RBP1 RBX1 RCN1 RCN2 RDH11 RDX REEP1 RHOA RHOB RIMS1 RNH1 RNMT RO60 ROBO1 ROBO2 RPIA RPL10 RPL10A RPL11 RPL12 RPL13 RPL13A RPL14 RPL15 RPL17 RPL18 RPL18A RPL19 RPL21 RPL22 RPL22L1 RPL23 RPL23A RPL24 RPL26 RPL27 RPL27A RPL28 RPL29 RPL3 RPL30 RPL31 RPL32 RPL34 RPL35 RPL35A RPL36 RPL36A RPL37A RPL38 RPL4 RPL5 RPL6 RPL7 RPL7A RPL8 RPL9 RPLP0 RPLP1 RPLP2 RPN1 RPN2 RPP38 RPS10 RPS11 RPS12 RPS13 RPS14 RPS15 RPS15A RPS16 RPS17 RPS18 RPS19 RPS2 RPS20 RPS21 RPS23 RPS24 RPS25 RPS26 RPS27 RPS27A RPS27L RPS28 RPS29 RPS3 RPS3A RPS4X RPS5 RPS6 RPS7 RPS8 RPS9 RPSA RTCB RTN1 RTN3 RTN4 RTRAF RUFY3 RUVBL1 RUVBL2 S100A1 S100A13 S100A16 S100A6 S100B SACM1L SAE1 SAFB SARNP SART1 SBDS SBF1 SCAMP1 SCAMP5 SCARB2 SCCPDH SCD SCN7A SCRN1 SCYL2 SDF2 SDHA SDHB SEC13 SEC22B SEC23A SEC31A SEC61B SEC62 SEC63 SELENOH SELENOI SEPHS1 SEPTIN11 SEPTIN2 SEPTIN3 SEPTIN4 SEPTIN5 SEPTIN6 SEPTIN7 SEPTIN8 SEPTIN9 SERBP1 SERF2 SERPINE2 SERPINH1 SESTD1 SET SF1 SF3A3 SF3B3 SF3B6 SFN SFPQ SFRP1 SFXN1 SFXN3 SFXN5 SGTA SH3GL2 SH3GLB1 SH3GLB2 SHMT2 SHOC2 SHROOM3 SHTN1 SKP1 SLAIN2 SLC12A2 SLC17A6 SLC1A2 SLC1A3 SLC25A1 SLC25A11 SLC25A12 SLC25A13 SLC25A22 SLC25A3 SLC25A4 SLC25A5 SLC25A6 SLC27A1 SLC2A1 SLC39A6 SLC3A2 SLC4A4 SLIRP SMAP1 SMNDC1 SMU1 SNAP25 SNAP29 SNAP91 SNCA SNCB SNCG SND1 SNPH SNRNP70 SNRPA SNRPC SNRPD1 SNRPD2 SNRPD3 SNRPE SNRPF SNRPG SNRPN SNU13 SNX2 SNX5 SOD1 SORBS1 SPARC SPATA33 SPCS2 SPCS3 SPECC1L SPIN1 SPIN2B SPIN3 SPIN4 SPINDOC SPTAN1 SPTBN1 SPTBN2 SPTBN4 SRC SRGAP2 SRI SRP14 SRP68 SRP72 SRP9 SRRT SRSF1 SRSF2 SRSF3 SRSF7 SSB SSBP1 SSR4 SSRP1 ST13 STAM STAT3 STIP1 STK31 STK38 STK38L STMN1 STMN2 STRAP STT3A STT3B STX12 STX1A STX1B STX7 STXBP1 SUB1 SUCLA2 SUCLG1 SUMO2 SUPT16H SV2A SV2B SV2C SYN1 SYN2 SYNCRIP SYNGR3 SYNJ1 SYNPO2 SYNRG SYP SYT1 SYT2 SYT5 SYT6 SYT7 TAB1 TAB2 TAB3 TAF15 TAGLN TAGLN3 TALDO1 TAOK1 TARDBP TARS1 TBC1D10B TBC1D17 TBC1D24 TBCA TBCB TBCE TCP1 TDRD6 TECR TF TFAM TFG TFRC THRAP3 THSD7A THY1 TIMM13 TIMM44 TJP1 TJP2 TJP3 TKT TLE3 TLN1 TLN2 TMA7 TMCO1 TMED10 TMED2 TMED7 TMED9 TMEFF1 TMEM258 TMEM33 TMEM35A TMEM43 TMOD2 TMOD3 TMPO TMPRSS13 TMSB10 TMSB4X TMX4 TNIK TNPO1 TNPO2 TNRC6B TOLLIP TOM1L2 TOMM20 TOMM22 TOMM40 TOMM70 TOP1 TOP3A TP53I11 TPD52 TPI1 TPM1 TPM2 TPM3 TPM4 TPP2 TPPP TPT1 TRA2A TRAP1 TRAPPC1 TRAPPC2L TRAPPC8 TRIM2 TRIM21 TRIM23 TRIM28 TRIM3 TRIO TRMT10C TSC22D1 TSLIG3B TSN TTC7A TTC9 TTLL11 TTN TUBA1A TUBA1B TUBA1C TUBA4A TUBB TUBB2A TUBB2B TUBB3 TUBB4A TUBB4B TUBB6 TUBB8 TUFM TWF1 TXN TXNDC12 TXNDC5 TXNRD1 TYMS U2AF1 U2AF2 UBA1 UBA52 UBAP2L UBE2D2 UBE2L3 UBE2M UBE2N UBE2O UBE2V2 UBQLN1 UBQLN2 UBQLN4 UBXN1 UBXN4 UCHL1 UFD1 UGGT1 UGP2 UPF1 UQCC1 UQCC2 UQCR10 UQCRB UQCRC1 UQCRC2 UQCRH USO1 USP14 USP15 USP5 VAMP2 VAMP3 VANGL2 VAPA VAPB VAT1 VAT1L VBP1 VCL VCP VDAC1 VDAC2 VDAC3 VIM VPS16 VPS26B VPS28 VPS29 VPS33A VPS35 VPS45 VTA1 WARS1 WASF1 WASF3 WBP11 WDR1 WDR17 WDR37 WDR47 WDR7 WDR77 XPNPEP1 XPO1 XPO6 XPO7 XRCC5 XRCC6 YARS1 YBX1 YIF1A YKT6 YTHDF1 YWHAB YWHAE YWHAG YWHAH YWHAQ YWHAZ ZC2HC1A ZC3H15 ZNF706 ZNF785 ZRANB2

Column: NIHMS1775332-supplement-Supplementary_Table_2.xlsx-Figure_S5D-List_of_tau_interactors
Caption: >600 distinct biotinylated tyrosine residues on Tau- and tubulin-associated proteins (Figures 3A and 3B; **Table S2**)
Genes (219): ABI1 ABI2 ABLIM1 ACLY ACTC1 ACTN1 ACTR1B ADD1 ADD2 ADRM1 AHCY ALDOA ALDOC ANK2 AP2M1 APBA1 ARF4 ARL6IP5 ARPP19 ATL1 ATP1A3 ATP6V0D1 ATP6V1A ATP6V1B2 ATP6V1G1 BASP1 CADM2 CAND1 CAP1 CAPRIN1 CARHSP1 CCT2 CCT3 CCT4 CCT8 CD99L2 CDC37 CDH2 CDV3 CEP170 CFL1 CHMP5 CIRBP CKB CLASP2 CLTC CNN3 CNRIP1 COPS3 CORO1C CRIP2 CRMP1 CTNNB1 CTNND1 CTNND2 CTTN CXADR DBN1 DCLK1 DCX DDX1 DMTN DNAJA1 DNM1 DPYSL2 DPYSL3 DPYSL4 DYNC1H1 EEF1A1 EEF1B2 EEF1D EIF1AX EIF4A1 EIF4B EIF4G2 ENAH ENO2 EPB41L1 EPB41L3 ERC1 ERH FBXO2 FDPS FKBP3 FSCN1 G3BP2 GDI1 GDI2 GNAI1 GNAI2 GNAO1 GNAS GSTP1 H4C1 HINT1 HNRNPA1 HSP90AA1 HSP90AB1 HSPA12A HSPA1B HSPA4 HSPA8 INA KIF21A KIF5C KPNB1 LANCL1 LASP1 LDHB MAGEA4 MAP1A MAP1B MAP2 MAP4 MAP4K4 MAP6 MAPRE2 MAPT MDH1 MPP2 MYO5A NAPB NAPG NECTIN1 NEFL NEFM NSFL1C NUDC OTUB1 PABPC1 PAFAH1B1 PCBP1 PCDH1 PEBP1 PFN2 PGAM1 PGD PGM2L1 PGRMC1 PKM PLPPR3 PPFIA3 PPM1E PPP1CB PPP1CC PPP2CA PPP5C PRDX1 PRKAR2A PRKAR2B PRKCB PSMC2 PSMC5 PSMD10 RAB11B RAB1A RAB3A RAB6A RAB7A RAB8B RAC1 RAC3 RAP1GDS1 REEP1 RPL26 RPS17 RPS4X RPS9 RTN1 RTN4 RUFY3 RUVBL1 RUVBL2 SERBP1 SNAP25 SNAP91 SNCA SNCB SNCG SPTAN1 SPTBN1 STIP1 STMN2 STX12 STX7 STXBP1 SV2A SYT1 TAGLN3 TBCA TBCB TKT TPD52 TPM1 TPM3 TPPP TPT1 TRIM2 TRIO TUBB TUBB2A TUBB2B TUBB3 TUBB4A TUBB4B TXNRD1 UBE2M UBQLN2 USP14 VIM VTA1 WDR47 YBX1 YKT6 YWHAE YWHAG YWHAQ YWHAZ ZC2HC1A

Column: NIHMS1775332-supplement-Supplementary_Table_2.xlsx-Figure_S5E-List_of_tau_interactors
Caption: >600 distinct biotinylated tyrosine residues on Tau- and tubulin-associated proteins (Figures 3A and 3B; **Table S2**)
Genes (209): ABI1 ABLIM1 ACLY ACTC1 ACTN1 ACTR1A ADD1 AFDN AHCY ALDOA ALDOC ANK2 ANK3 AP2M1 APBA1 ARPP19 ATL1 ATP2B1 ATP6V1B2 ATP6V1G1 ATP6V1H BASP1 CALM3 CAMK2B CAP1 CAP2 CARHSP1 CCT2 CCT3 CCT7 CCT8 CDV3 CFL1 CIRBP CKB CLASP2 CLTC COPS3 CORO1C CRIP2 CRMP1 CSNK1D CTNNA2 CTNNB1 CTNND2 CTTN CXADR CYRIB DBN1 DCLK1 DCX DDX1 DDX3X DNAJA1 DNM1 DPYSL2 DPYSL3 DPYSL4 DSTN DYNC1H1 EEF1A2 EEF1B2 EEF1D EEF2 EIF1AX EIF3A EIF4A1 EIF4G2 ENO2 EPB41L1 EPB41L3 ERC1 ERP29 FARP1 FBXO2 FKBP3 FKBP4 FSCN1 FSD1 G3BP2 GDI2 GNAI1 GNAI2 GNAO1 GNAS GPI GRB2 GSPT1 GSTP1 HINT1 HSP90AA1 HSP90AB1 HSP90B1 HSPA12A HSPA4 HSPA8 INA KIF21A KIF5C KPNB1 LANCL1 LASP1 LDHA LDHB MAGEA4 MAP1A MAP1B MAP2 MAP4 MAP4K4 MAP6 MAPRE2 MAPT MDH1 MPP2 MYO5A NAPG NEFL NEFM NSFL1C NT5C2 P4HB PABPC1 PDCD5 PDIA6 PEBP1 PFN2 PGAM1 PGRMC1 PKM PLPPR3 PPFIA3 PPM1E PPP1CB PPP1R2B PPP2CA PPP2R1A PPP5C PRDX1 PRKAR2A PRKAR2B PRKCB PSMC2 PSMC5 PYM1 RAB11A RAB3A RAB3D RAB6A RAB7A RAC1 REEP1 RPL14 RPL30 RPL9 RPS14 RPS17 RPS3A RPS4X RTN1 RTN4 RUFY3 RUVBL1 SHTN1 SNAP25 SNAP91 SNCA SNCB SNCG SPTAN1 SPTBN1 STIP1 STMN2 STX1B STX7 STXBP1 SV2A SYN1 TAGLN3 TBCA TBCB TFG TKT TPD52 TPM1 TPM3 TPPP TPT1 TRIM2 TUBB TUBB2A TUBB2B TUBB3 TUBB4A TUBB4B UBE2M UBE2N USP14 USP5 VBP1 VIM VTA1 WDR47 YBX1 YWHAE YWHAG YWHAQ YWHAZ ZC2HC1A

Column: NIHMS1775332-supplement-Supplementary_Table_6.xlsx-N-APEX_Tau_biotinylation-Gene
Caption: with mutant Tau, were reduced in AD brains compared with those in control brains (**Table S6**)
Genes (222): ABI1 ABI2 ABLIM1 ACTB ACTC1 ACTR1B ADD1 ADD2 ADRM1 AHCY ALDOA ANK2 ARL6IP5 ARPP19 ATP1A3 ATP6V1A ATP6V1B2 BASP1 CADM2 CAND1 CAP1 CARHSP1 CCT2 CCT3 CCT4 CDC37 CDH2 CDV3 CFL1 CHMP5 CIRBP CKB CLASP2 CLINT1 CLTC CNN3 CNRIP1 COPS3 CORO1C CRIP2 CRMP1 CSDC2 CTNNB1 CTNND2 CTTN CXADR DBN1 DBNL DCLK1 DCX DDX1 DGCR8 DMTN DNM1 DPP3 DPYSL2 DPYSL3 DYNC1H1 EEF1A1 EEF1B2 EEF1D EIF4A1 EIF4B EIF4G2 EMD ENAH ENO2 EPB41L1 EPB41L3 ERH FBXO2 FDPS FKBP3 FSCN1 G3BP2 GDI1 GDI2 GNAI1 GNAI2 GNAO1 GNAS GPRIN1 GRIP1 GSTP1 H2BC12 H4C1 HINT1 HNRNPA1 HSP90AA1 HSP90AB1 HSPA12A HSPA4 HSPA8 INA KIAA0513 KIF21A KIF5C KPNB1 LASP1 LDHB MAP1A MAP1B MAP2 MAP4 MAP4K4 MAP6 MAPRE2 MAPT MPP2 MYO5A NAPB NAPG NECTIN1 NEFL NEFM NSFL1C NUDC NUDT3 OTUB1 PABPC1 PAFAH1B1 PAK3 PALM2AKAP2 PCDH1 PEBP1 PFDN6 PFN2 PGAM1 PGRMC1 PHPT1 PITPNM1 PKM PLPPR3 PMM2 PPFIA2 PPFIA3 PPM1E PPP1CA PPP1CB PPP1CC PPP2CA PPP5C PRDX1 PRKAR2A PRKAR2B PRKCB PRPH PSMC2 PSMC5 PSMD10 RAB3GAP1 RAB7A RAB8B RAC1 RAC3 RAD23A RANGAP1 RAPH1 REEP1 REEP2 RPL26 RPS17 RPS4X RTN1 RTN4 RUFY3 RUVBL1 RUVBL2 SDC3 SERBP1 SMARCA2 SNAP25 SNAP29 SNAP91 SNCA SNCB SNCG SPATA33 SPTAN1 SPTBN1 SRCIN1 STIP1 STMN2 STX7 STXBP1 SUGT1 SV2A TAGLN3 TBCA TBCB TDRD6 TKT TPD52 TPM1 TPM3 TPPP TPT1 TRIM2 TRIO TRPC4AP TUBA1A TUBA1B TUBB TUBB2A TUBB2B TUBB3 TUBB4A TUBB4B TXNRD1 UBE2M UBQLN4 USP14 VIM VTA1 WDR47 YBX1 YIF1A YKT6 YWHAE YWHAG YWHAZ ZC2HC1A

Column: NIHMS1775332-supplement-Supplementary_Table_6.xlsx-C-APEX_Tau_biotinylation-Gene
Caption: with mutant Tau, were reduced in AD brains compared with those in control brains (**Table S6**)
Genes (196): ABI1 ABLIM1 ACTA2 ACTC1 ACTG1 ACTR1A ADD1 AGL AHCY ALDOA ALDOC ANK2 ANK3 AP2M1 APBA1 ARPP19 ATL1 ATM ATP6V1B2 CACYBP CAP1 CARHSP1 CCDC50 CCT2 CCT3 CCT7 CFL1 CIRBP CKB CLASP2 CLTC CORO1C CRIP2 CRMP1 CTNNB1 CTNND2 CTTN CXADR DBN1 DBNL DCLK1 DDX1 DNAJA1 DPF3 DPP3 DPYSL2 DPYSL3 DPYSL4 DYNC1H1 EEF1A2 EEF1B2 EEF1D EEF2 EIF4A1 EIF4G2 ELAVL4 ELMOD2 EMD ENO2 EPB41L1 EPB41L3 ERC1 FAF2 FARP1 FBXO2 FKBP3 FKBP4 FRYL FSCN1 G3BP2 GDI2 GNAO1 GNAS GPI GPRIN1 GPSM1 GSPT1 GSTP1 HINT1 HSP90AA1 HSP90AB1 HSP90B1 HSPA12A HSPA4 HSPA8 INA KIAA0513 KIF5C KPNB1 LANCL1 LASP1 LDHB MAP1A MAP1B MAP2 MAP4 MAP4K4 MAP6 MAPRE2 MAPT MPP2 MRPS6 MYO5A NAPG NEFL NEFM NSFL1C NUDT3 OCIAD1 PABPC1 PALM2AKAP2 PDCD5 PDIA6 PEBP1 PFN2 PGRMC1 PHPT1 PITPNM1 PKM PLPPR3 PPFIA2 PPM1E PPP1CB PPP1R2B PPP2CA PPP5C PRDX1 PRKAR1A PRKAR2A PRKAR2B PRKCB RAB11A RAB3A RAB3D RAB6A RAB7A RAC1 RAD23A RAPH1 REEP1 RIMS1 RPIA RPS17 RPS3A RPS4X RTN1 RTN4 RUFY3 RUVBL1 SLC12A2 SNAP25 SNAP29 SNCA SNCB SNCG SPATA33 SPTAN1 SPTBN1 STMN2 STX1B STX7 STXBP1 SV2A TAGLN3 TBCA TBCB TBCE TKT TPD52 TPM1 TPM3 TPPP TRIM2 TTC7A TUBA1A TUBA1B TUBB TUBB2A TUBB2B TUBB3 TUBB4A TUBB4B UBE2M UBE2N UBQLN4 USP14 VIM VTA1 WDR47 YBX1 YIF1A YWHAE YWHAG YWHAQ YWHAZ ZC2HC1A

Column: NIHMS1775332-supplement-Supplementary_Table_6.xlsx-APEX-α_Tubulin_biotinylation-Gene; NIHMS1775332-supplement-Supplementary_Table_5.xlsx-APEX-α_Tubulin_interactors-Gene
Caption: with mutant Tau, were reduced in AD brains compared with those in control brains (**Table S6**)
Genes (20): ABHD16A CAND1 CRMP1 CRYZL1 HSP90B1 MAP1B MAP2 NEFL NEFM PDIA6 PGRMC1 PRDX1 SPTBN1 TDRD6 TRPC4AP TUBB TUBB2A TUBB2B TUBB3 UBR1

Column: NIHMS1775332-supplement-Supplementary_Table_5.xlsx-N-APEX_Tau_interactors-Gene
Caption: lost or gained with the TauV337M or TauP301L FTD mutations (Figures 5C and S6; **Table S5**)
Genes (202): ABI1 ABI2 ABLIM1 ADD1 ADD2 ADRM1 AHCY ALDOA ANK2 ARL6IP5 ARPP19 ATP1A3 ATP6V1A ATP6V1B2 BASP1 CADM2 CAND1 CAP1 CARHSP1 CCT2 CCT3 CCT4 CDC37 CDH2 CDV3 CFL1 CHMP5 CIRBP CKB CLASP2 CLINT1 CLTC CNN3 CNRIP1 COPS3 CORO1C CRIP2 CRMP1 CSDC2 CTNNB1 CTNND2 CTTN CXADR DBN1 DBNL DCLK1 DCX DDX1 DGCR8 DMTN DNM1 DPP3 DPYSL2 DPYSL3 DYNC1H1 EEF1B2 EEF1D EIF4B EIF4G2 EMD ENAH ENO2 EPB41L1 EPB41L3 ERH FBXO2 FDPS FKBP3 FSCN1 G3BP2 GDI1 GDI2 GNAI1 GNAI2 GNAO1 GPRIN1 GRIP1 GSTP1 H4C1 HINT1 HNRNPA1 HSP90AA1 HSPA12A HSPA4 HSPA8 INA KIAA0513 KIF21A KIF5C KPNB1 LASP1 LDHB MAP1A MAP1B MAP2 MAP4 MAP4K4 MAP6 MAPRE2 MAPT MPP2 MYO5A NAPG NECTIN1 NEFL NEFM NSFL1C NUDC NUDT3 OTUB1 PABPC1 PAFAH1B1 PAK3 PALM2AKAP2 PCDH1 PEBP1 PFDN6 PFN2 PGAM1 PGRMC1 PHPT1 PITPNM1 PKM PLPPR3 PMM2 PPFIA2 PPFIA3 PPM1E PPP1CB PPP5C PRDX1 PRKAR2A PRKAR2B PRKCB PRPH PSMC2 PSMC5 PSMD10 RAB3GAP1 RAB7A RAC1 RAD23A RANGAP1 RAPH1 REEP1 REEP2 RPL26 RPS17 RPS4X RTN1 RTN4 RUFY3 RUVBL1 RUVBL2 SDC3 SERBP1 SNAP25 SNAP29 SNAP91 SNCA SNCB SNCG SPATA33 SPTAN1 SPTBN1 SRCIN1 STIP1 STMN2 STX7 STXBP1 SUGT1 SV2A TAGLN3 TBCA TBCB TDRD6 TKT TPD52 TPM1 TPPP TPT1 TRIM2 TRIO TRPC4AP TUBB TUBB2A TUBB2B TUBB3 TUBB4B TXNRD1 UBE2M USP14 VIM VTA1 WDR47 YBX1 YIF1A YKT6 YWHAE YWHAG YWHAZ ZC2HC1A

Column: NIHMS1775332-supplement-Supplementary_Table_5.xlsx-C-APEX_Tau_interactors-Gene
Caption: lost or gained with the TauV337M or TauP301L FTD mutations (Figures 5C and S6; **Table S5**)
Genes (175): ABI1 ABLIM1 ADD1 AGL AHCY ALDOA ALDOC ANK2 ANK3 AP2M1 APBA1 ARPP19 ATL1 ATM ATP6V1B2 CACYBP CAP1 CARHSP1 CCDC50 CCT2 CCT3 CCT7 CFL1 CIRBP CKB CLASP2 CLTC CORO1C CRIP2 CRMP1 CTNNB1 CTNND2 CTTN CXADR DBN1 DBNL DCLK1 DDX1 DNAJA1 DPF3 DPP3 DPYSL2 DPYSL3 DPYSL4 DYNC1H1 EEF1B2 EEF1D EEF2 EIF4G2 ELMOD2 EMD ENO2 EPB41L1 EPB41L3 ERC1 FAF2 FARP1 FBXO2 FKBP3 FKBP4 FRYL FSCN1 G3BP2 GDI2 GNAO1 GPI GPRIN1 GPSM1 GSPT1 GSTP1 HINT1 HSP90AA1 HSP90B1 HSPA12A HSPA4 HSPA8 INA KIAA0513 KIF5C KPNB1 LANCL1 LASP1 LDHB MAP1A MAP1B MAP2 MAP4 MAP4K4 MAP6 MAPRE2 MAPT MPP2 MRPS6 MYO5A NAPG NEFL NEFM NSFL1C NUDT3 OCIAD1 PABPC1 PALM2AKAP2 PDCD5 PDIA6 PEBP1 PFN2 PGRMC1 PHPT1 PITPNM1 PKM PLPPR3 PPFIA2 PPM1E PPP1CB PPP5C PRDX1 PRKAR2A PRKAR2B PRKCB RAB3A RAB7A RAC1 RAD23A RAPH1 REEP1 RIMS1 RPIA RPS17 RPS3A RPS4X RTN1 RTN4 RUFY3 RUVBL1 SLC12A2 SNAP25 SNAP29 SNCA SNCB SNCG SPATA33 SPTAN1 SPTBN1 STMN2 STX7 STXBP1 SV2A TAGLN3 TBCA TBCB TBCE TKT TPD52 TPM1 TPPP TRIM2 TTC7A TUBB TUBB2A TUBB2B TUBB3 TUBB4A TUBB4B UBE2M UBE2N USP14 VIM VTA1 WDR47 YBX1 YIF1A YWHAE YWHAG YWHAQ ZC2HC1A

Column: NIHMS1775332-supplement-Supplementary_Table_5.xlsx-Figure_2C-Gene
Caption: lost or gained with the TauV337M or TauP301L FTD mutations (Figures 5C and S6; **Table S5**)
Genes (17): CAND1 CRMP1 HSP90B1 MAP1B MAP2 NEFL NEFM PDIA6 PGRMC1 PRDX1 SPTBN1 TDRD6 TRPC4AP TUBB TUBB2A TUBB2B TUBB3

Column: NIHMS1775332-supplement-Supplementary_Table_5.xlsx-Figure_2D_and_2E-GOTerm
Caption: lost or gained with the TauV337M or TauP301L FTD mutations (Figures 5C and S6; **Table S5**)
Genes (124): ABI1 ABLIM1 ADD1 AHCY ALDOA ANK2 ARPP19 ATP6V1B2 CAP1 CARHSP1 CCT2 CCT3 CFL1 CIRBP CKB CLASP2 CLTC CORO1C CRIP2 CTNNB1 CTNND2 CTTN CXADR DBN1 DBNL DCLK1 DDX1 DPP3 DPYSL2 DPYSL3 DYNC1H1 EEF1B2 EEF1D EIF4G2 EMD ENO2 EPB41L1 EPB41L3 FBXO2 FKBP3 FSCN1 G3BP2 GDI2 GNAO1 GPRIN1 GSTP1 HINT1 HSP90AA1 HSPA12A HSPA4 HSPA8 INA KIAA0513 KIF5C KPNB1 LASP1 LDHB MAP1A MAP4 MAP4K4 MAP6 MAPRE2 MAPT MPP2 MYO5A NAPG NSFL1C NUDT3 PABPC1 PALM2AKAP2 PEBP1 PFN2 PHPT1 PITPNM1 PKM PLPPR3 PPFIA2 PPM1E PPP1CB PPP5C PRKAR2A PRKAR2B PRKCB RAB7A RAC1 RAD23A RAPH1 REEP1 RPS17 RPS4X RTN1 RTN4 RUFY3 RUVBL1 SNAP25 SNAP29 SNCA SNCB SNCG SPATA33 SPTAN1 STMN2 STX7 STXBP1 SV2A TAGLN3 TBCA TBCB TKT TPD52 TPM1 TPPP TRIM2 TUBB4B UBE2M USP14 VIM VTA1 WDR47 YBX1 YIF1A YWHAE YWHAG ZC2HC1A

Column: NIHMS1775332-supplement-Supplementary_Table_5.xlsx-Figure_2F-GOTerm
Caption: lost or gained with the TauV337M or TauP301L FTD mutations (Figures 5C and S6; **Table S5**)
Genes (63): ABI2 ADD2 ADRM1 ARL6IP5 ATP1A3 ATP6V1A BASP1 CADM2 CCT4 CDC37 CDH2 CDV3 CHMP5 CLINT1 CNN3 CNRIP1 COPS3 CSDC2 DCX DGCR8 DMTN DNM1 EIF4B ENAH ERH FDPS GDI1 GNAI1 GNAI2 GRIP1 H4C1 HNRNPA1 KIF21A NECTIN1 NUDC OTUB1 PAFAH1B1 PAK3 PCDH1 PFDN6 PGAM1 PMM2 PPFIA3 PRPH PSMC2 PSMC5 PSMD10 RAB3GAP1 RANGAP1 REEP2 RPL26 RUVBL2 SDC3 SERBP1 SNAP91 SRCIN1 STIP1 SUGT1 TPT1 TRIO TXNRD1 YKT6 YWHAZ

Column: NIHMS1775332-supplement-Supplementary_Table_5.xlsx-Figure_2G-GOTerm
Caption: lost or gained with the TauV337M or TauP301L FTD mutations (Figures 5C and S6; **Table S5**)
Genes (36): AGL ALDOC ANK3 AP2M1 APBA1 ATL1 ATM CACYBP CCDC50 CCT7 DNAJA1 DPF3 DPYSL4 EEF2 ELMOD2 ERC1 FAF2 FARP1 FKBP4 FRYL GPI GPSM1 GSPT1 LANCL1 MRPS6 OCIAD1 PDCD5 RAB3A RIMS1 RPIA RPS3A SLC12A2 TBCE TTC7A UBE2N YWHAQ
